Paper: PMC5053293
Gene lists read by software from the paper's tables and supplementary files (Rummagene). Names were converted to human gene symbols, whatever the organism studied; row order is not kept.

Column: FEBS-283-2811.nxml--Unnamed_4
Caption: as black line. Subunits are named according to yeast nomenclature as given in Ref. **1**  Comparison of Pol III subunits in yeast and humanGenePOLR3APOLR3BPOLR3CPOLR3DPOLR3EPOLR3FPOLR3GPOLR3HCRCPPOLR3KPOLR1CPOLR1DPOLR2EPOLR2FPOLR2HPOLR2KPOLR2LTBPBRF1cBDP1GTF3C5GTF3C1GTF3C3GTF3C2GTF3C6GTF3C4
Genes (26): BDP1, BRF1, CRCP, GTF3C1, GTF3C2, GTF3C3, GTF3C4, GTF3C5, GTF3C6, POLR1C, POLR1D, POLR2E, POLR2F, POLR2H, POLR2K, POLR2L, POLR3A, POLR3B, POLR3C, POLR3D, POLR3E, POLR3F, POLR3G, POLR3H, POLR3K, TBP
